Paper: PMC5565953
Source: Rummagene, which extracts columns of genes from supplementary tables. Genes are given as human symbols even where the study used another organism, and not in the table's order.

Column: emm2017142x8.xls-Table_S5-Supplementary_Table_5_List_of_671_genes_with_excess_per-sample_nonsynonymous_variants_burden
Caption: Click here for additional data file
Genes (666): KRT75, PGLYRP2, TAPBPL, VPS13C, SLFN12L, ZNF749, TOGARAM2, IL23R, ARVCF, CASP7, TRIOBP, TLR1, ERICH5, KIF20B, ZNF239, EXOC3L4, TNFRSF10B, CENPF, CATSPER1, NCF4, HRG, TLR10, OR1I1, HIPK4, BRAT1, TNIP1, ERAP1, GRIN3B, PRPH2, SLC14A2, C16orf96, DZIP1L, KRT37, MYO1H, TPO, MTNAP1, ABCA7, FBN3, ACTL9, BAG3, SERPINB10, PLA2G4C, GBP3, EPPK1, SPINK5, AKAP6, CYP2A7, POLR1G, ADAMTSL3, ADGB, RNF43, WDR27, ZNF683, FAT4, HKDC1, NLRP2, MRNIP, EXPH5, PPP1R9A, ZC2HC1C, LINS1, ZNF853, DNAH14, CCDC71, C10orf120, CDHR5, OR11G2, COL6A5, DNAH17, DUOX2, LRRC15, ALPK1, LRIT1, ARHGEF18, ASIC4, SLC28A1, USP36, OR10R2, ADGRV1, IQCE, PITRM1, ITPRID1, SLC14A1, KEL, DNAH9, ADGRF3, RSPH3, COL24A1, LRIT3, ZNF283, TSNARE1, CD200R1, ZC3H3, APOB, GAA, PM20D1, PLEKHN1, OTOP3, BDP1, TTF1, ZNF534, STK17A, PRAG1, HSPG2, MEAK7, CDH17, LDHAL6B, GASK1A, USH2A, LIPC, TGM4, GARIN5B, NEB, CYP1A1, OC90, THNSL2, IL17REL, ZNF229, CCDC57, SNTG2, ANKRD26, HASPIN, KRT78, RHBG, PIWIL3, PTX4, FBLN2, IFI16, DZANK1, GBP6, PPP1R26, COL6A6, B4GALNT3, DST, RBM28, RTP5, TMPRSS11A, CALCR, MYCBPAP, FPR1, PRMT2IP, NAF1, PARP4, FANCA, SCARB2, OR8S1, VSX1, TEP1, TMEM43, TNC, CARD9, MYLK3, PIKFYVE, IGFN1, HELZ2, MAP3K19, LAMA1, STK11IP, ZC3HAV1, PLCE1, ZNF772, TNFRSF10A, MUC2, ZNF30, ZMYM5, PIGZ, TRPV1, P2RX7, SP110, VWDE, TTN, TMPRSS9, NLRP5, TG, PCM1, KRT32, VSIG10L, MYO7A, TRPM5, KLHL38, DPP7, GREB1, NKAPL, GCGR, PMS2, SLC22A24, CYP4A22, ANKMY1, DPY19L2, HS3ST6, ZFYVE16, KNL1, CFAP44, R3HCC1, LILRB2, BTN1A1, NUP210, CLHC1, RHOT2, PIGG, TDRD6, ATP13A5, LMF1, ETAA1, CHGB, SETDB2, IGSF5, CSMD3, CPN2, EXO1, COL6A3, PDE4DIP, SERPINA9, TNS1, SYNC, GARIN4, PGBD1, DNAAF8, IMPG2, MKI67, ASB15, MYOM2, SLC29A3, MICAL2, DLAT, FTSJ3, MYLK, PIGQ, NACAD, NEIL3, WNK1, PLEK, FOCAD, BTBD16, BPI, XKR3, CLCA1, CLEC4F, SEC14L3, CLCNKA, DNAH10, KRT74, STPG1, SIGLEC12, ZNF45, PCDH15, SMG6, COL27A1, PKHD1L1, NAV2, ATP7B, ACAN, ERICH6B, BPIFB4, UBQLN3, CFAP54, ENTREP2, DTHD1, REPIN1, SYNE2, ZIM3, CCT6B, LUZP1, DISP2, POLQ, AK9, ADAMTSL1, PATJ, IL12RB1, SAXO5, ASB2, ADAMTS16, IGSF22, SAXO2, SLC7A9, EFCAB6, DNAI4, SURF6, ZNRF4, TAS2R38, FSCB, WHRN, WDFY4, SLC15A5, LCA5, VCAN, GSDMA, SVEP1, CEP295, LRTM3, OVGP1, PRSS55, LAMC3, HPS4, LRRC23, MUC4, ITGB6, MYO3A, VWA2, DYNC2H1, AKAP13, DHX37, KPRP, XIRP2, EPB41L4A, ZNF774, KHNYN, SYNE1, MOCOS, MISP, FAM149A, ANKLE1, SLC6A18, CCDC110, KIF2B, PUS3, ALPK2, ADGRE1, OAS1, FCRL5, ABCA5, ABCA6, ZNF180, CPZ, ALDH3B2, AHNAK2, IRAG2, CDH23, ZNF469, COL6A2, APOL1, WDR87, OBSL1, KRT7, EYS, MYH13, BPIFB3, ROS1, MYOM1, RESF1, ZNF568, TMEM44, COX15, CC2D1B, DNAAF1, MROH6, SLC12A3, KANK4, ASB16, CDH26, C10orf71, ZNF571, ZFHX3, GP6, ERV3-1, MYO3B, PKD1L1, NAALADL2, CCDC183, MAN2B2, CTSB, RNF213, SLC30A9, GALNTL5, IQCN, STKLD1, MMP9, NFASC, CEP170B, ZNF543, PADI1, CHRNB1, HTR3D, SLC39A4, KRT35, AURKA, SPMAP2, ABCB5, SPTBN5, MCPH1, OR52B6, MUC5B, DCHS2, RP1, OVCH1, BRDT, LILRB4, PTGFRN, UBQLNL, LRRC56, PGLYRP4, FLNB, PLIN4, FAT1, MUC17, ZSWIM3, OBSCN, CFAP74, FRAS1, AKAP3, CDH5, FREM2, COL5A3, HEATR1, LRP2, PCNT, CATSPERD, IGF2R, KIAA0753, CCDC50, QPCT, HJURP, DEPTOR, OTOGL, FREM1, PFAS, KIR2DL4, MACC1, SPTA1, DSG2, ALDH3A1, APOBEC3F, MMP20, TOPAZ1, FAT2, SP4, ANKRD65, PTPRH, MDN1, SLC18A1, MYOM3, TPCN2, HAP1, TUBGCP6, ULK4, KLF17, HMCN1, SH3RF2, HRNR, LAMA5, RREB1, GTPBP10, PLCH2, CELSR1, CHPF2, TAF1B, RGL3, WDR90, ARHGEF37, NCKAP5, MAP9, SIDT1, QRFPR, P2RY11, TNN, LGALS8, FSIP2, CEACAM20, SIRPG, KIF9, SPMIP4, DLC1, SLC2A9, HIVEP1, PCLO, DEUP1, CFAP221, KRT40, MUC12, SCARF1, ADAMTSL2, RPS6KA2, ABCA13, SLFN14, PRUNE2, C11orf16, MROH7, PCSK9, NLRP8, ZNF415, CEP192, KRI1, DNHD1, TELO2, CHTF18, LRIG1, CCDC170, CUBN, FMO3, IMPG1, TATDN2, IL2RB, MTTP, SLC22A25, UMODL1, ALMS1, CAND2, CSMD2, RECQL4, ZNF224, AMACR, FAM194C, ASAH1, TTLL10, HAUS5, ADAM8, PCNX4, CHIA, SLC22A1, TEKTL1, MAMDC4, NACA, ANKK1, ZNF777, SPEF2, KRT72, SIGLEC7, ZNF474, SHOC1, DNAH8, ZNF804A, EXD3, DACT2, MTCL1, C14orf39, PABPC4L, GFM2, DDX60L, SHROOM3, DNAH2, SLC39A5, ZNF280A, LOXHD1, ZNF695, SSC5D, PRODH, SLIT3, CEACAM18, TASOR2, CTU2, SLC52A1, STING1, PTPRB, ACCS, FUT3, SERPINA10, CTBP2, TRMT13, MMP27, STARD9, CDAN1, SPHKAP, ECD, SLC9C1, FCRL3, CRACR2B, SUSD5, ZNF778, DNAH3, APOH, DNAH11, GRM6, MROH2B, BPIFB6, ATG2B, ADAMTS18, FAT3, SIGLEC1, EVC, MYO10, AGXT2, CMYA5, KIAA1549, GEMIN4, SMYD4, IFI44L, SLC15A2, OR4C15, IL7R, SPATA31E1, KRT27, SCN10A, FCGBP, ECI2, MYO18B, EPX, HEG1, PLA2G3, MYO15A, FLG, PODXL, ELOA2, BCAS1, SLC22A16, CCDC17, AVIL, FNDC1, PPL, ZNF221, ZSCAN2, SIGLEC6, SPMIP7, SERPINB11, AP1G2, NOM1, TULP1, PTCHD3, SEC16B, ADAT1, TACC2, DNAH5, PTPRN2, FAM181B, PIEZO1, TAF3, MOV10L1, TRMT9B, GANC, KLHDC7A, SCNN1D, PKD1L2, SLC22A14, KIR3DL3, NLRC5, SFI1, RP1L1, MOGS, RIF1, RGL4, ANKRD60, MUC6, IL10RA, TBC1D16, ZNF665, PKHD1, ROR2, DNAH7, MMP8, TNK2, CRNKL1, VWF, GOLGA5, ADAMTS14, TMEM132C, SAXO6, PTPN12, CPB2, CFAP46, ZFR2, MPHOSPH10, MTHFSD, ZNF112, TBL3, CPAMD8, NRAP, MLIP, IFIH1, TGOLN2, PADI4, OR5AU1, PLA2G7, TICRR, MUC16, CACNA1H, SLC27A3, H6PD

Column: emm2017142x4.xls-Table_S1-Unnamed_6
Caption: Click here for additional data file
Genes (53): MYBPC3, DSC2, NF2, TP53, TGFBR2, RET, PMS2, SDHD, TSC2, RYR1, MYH7, TGFBR1, PTEN, COL3A1, SDHB, SDHC, DSG2, MYLK, MEN1, VHL, GLA, KCNH2, LDLR, TSC1, PKP2, PRKAG2, APC, BRCA1, CACNA1S, DSP, TPM1, STK11, RB1, ACTA2, RYR2, MYL3, SCN5A, FBN1, BRCA2, MSH2, KCNQ1, TNNT2, SMAD3, TMEM43, MLH1, PCSK9, APOB, MSH6, WT1, MUTYH, MYH11, LMNA, SDHAF2

Column: emm2017142x5.xls-Table_S2-Unnamed_5
Caption: Click here for additional data file
Genes (42): VHL, MYH7, DSP, APC, APOB, RET, TNNT2, TP53, STK11, COL3A1, DSC2, CACNA1S, TPM1, MSH6, RYR2, PKP2, MSH2, MYLK, DSG2, TMEM43, SDHB, TSC2, LMNA, RYR1, KCNQ1, TGFBR1, MUTYH, RB1, SCN5A, ACTA2, BRCA1, PCSK9, BRCA2, LDLR, MYBPC3, TGFBR2, MYL3, KCNH2, MLH1, FBN1, MYH11, TSC1

Column: emm2017142x7.xls-Table_S4-Supplementary_Table_4_List_of_12_genes_with_more_than_5_coding_variants_with_significant_deviation_from_HWE
Caption: Click here for additional data file
Genes (12): HYDIN, PRIM2, ZNF717, PDE4DIP, OR4K1, SCGB1C1, TPTE, PRAMEF2, MUC6, OR8U1, HNRNPCL2, MUC17
